Paper: PMC3086140
Gene lists read by software from the paper's tables and supplementary files (Rummagene). Names were converted to human gene symbols, whatever the organism studied; row order is not kept.

Column: v1.xml-Table_I-Prey
Genes (29): PDRG1 RPAP3 TUBAL3 HSP90AA1 TUBB2B GIGYF2 TUBA1A DNAJA2 STIP1 HSPA8 FASN TTC4 FKBP8 HSPA4 CCT4 HSP90AB1 FKBP5 TUBB4B HSPA1B TOMM34 DNAJA1 STUB1 IRS4 PPP5C TUBB FKBP4 POLR2E SSBP1 CDC37
